Source: Rummagene, which extracts columns of genes from supplementary tables. Genes are given as human symbols even where the study used another organism, and not in the table's order.

Genes (7): DDIT4, METTL3, GAPDH, YTHDF1, ABCF1, DDIT3, ATF4
Column: 41419_2024_6434_MOESM1_ESM.docx-1-Gene

Paper: PMC10787777
